Paper: PMC8353480
Source: Rummagene, which extracts columns of genes from supplementary tables. Genes are given as human symbols even where the study used another organism, and not in the table's order.

Column: mmc1.xlsx-Sheet1-Unnamed_20
Caption: Supplemental Data 1
Genes (22): VMA12, ATP6V1G2, ATP6V1F, VMA21, ATP6V1B2, ATP6V0C, ATP6V1H, ATP6V0D1, ATP6V1C1, ATP6V1C2, VMA22, ATP6V1D, ATP6V1E2, ATP6V1A, ATP6V0A2, ATP6V0D2, ATP6V1G1, ATP6AP1, ATP6V0A4, APOA1, ATP6V0A1, ATP6V1E1
